Paper: PMC11380243
Source: Rummagene, which extracts columns of genes from supplementary tables. Genes are given as human symbols even where the study used another organism, and not in the table's order.

Column: jnd-11-jnd230236.nxml-Table_4-DNA_variant
Genes (8): KIF5A UBQLN2 SOD1 SPG11 TBK1 TARDBP OPTN SPAST
